Paper: PMC2906483
Source: Rummagene, which extracts columns of genes from supplementary tables. Genes are given as human symbols even where the study used another organism, and not in the table's order.

Column: 1471-2407-10-336.nxml--Gene
Caption: Table **2**  Identification of the genes included in the 8-Gene ScoreDTLECT2MTDHPRC1RFC4SCUBE2STK32BZNF533
Genes (8): ZNF385B, SCUBE2, STK32B, MTDH, DTL, ECT2, RFC4, PRC1
